Paper: PMC13479376
Gene lists read by software from the paper's tables and supplementary files (Rummagene). Names were converted to human gene symbols, whatever the organism studied; row order is not kept.

Column: 411_2026_1237_MOESM1_ESM.xlsx-Fig_3_expression_heatmap-Unnamed_1
Genes (116): ACER2, ACTA2, AEN, AGRN, ANKRA2, APLF, APOBEC3C, APOBEC3H, APOBEC4, ARHGEF3, ASCC3, ASTN2, BAX, BBC3, BRMS1L, BTG3, CCDC90B, CCNG1, CD70, CDC50A, CDKN1A, CDS2, CIC, CMBL, CORO2B, DCP1B, DDB2, DENND2D, DRAM1, E2F7, EDA2R, EI24, FAS, FBXO22, FDXR, FILIP1, GADD45A, GLS2, GUCY1A1, H2BC11, H2BC17, H4C13, HERC5, IER5, ISCU, ISG20, KCNA2, KCNMB2, KLLN, LIG1, LOXHD1, MAMDC4, MAP4K4, MDM2, MYC, NACC2, NDUFAF6, NRG4, NTPCR, NUDCD2, NUDT15, OR52N4, OSBPL3, PACS1, PACSIN3, PANK1, PAPPA, PCNA, PCNP, PHLDA3, PHPT1, PLAC8, PLXNA2, PLXNB2, POLH, PPM1D, PPP4R3A, PRKAB1, PTCH2, PTP4A1, PTPN14, RALGAPB, RBL2, RBM14, REV3L, RINL, RPS19, RPS27L, SESN1, SLC7A6, SLC7A6OS, SPATA18, TIGAR, TM7SF3, TMEM68, TMPRSS7, TMT1A, TNC, TNFRSF10B, TNFRSF10D, TNFSF4, TNFSF8, TNFSF9, TNR, TRAF3IP2, TRIAP1, TRIB2, TRIM22, TRIM32, TRIM38, VWCE, XPC, ZMAT3, ZNF337, ZNF37A, ZNF79

Column: 411_2026_1237_MOESM1_ESM.xlsx-Dose_Corr_Genes_Donors_1-9-Unnamed_5
Genes (428): ABCB4, ACER2, ACHE, ACSM1, ACSM3, ADAMTS7, ADPRH, AEN, AFF3, AGRN, AHRR, ALDH1A2, ALDH1L2, ALOX15B, ANKLE1, ANKRD24, ANKRD31, ANXA5, AP3B2, APBB2, APBB3, APOBEC3H, APOBEC4, APOF, ARC, ARHGAP22, ARHGAP42, ARHGAP6, ARHGEF37, ARL4A, ASAP3, ASCC3, ASCL5, ASPM, ASTN2, ATF3, ATP9A, AXL, B3GNT7, BAALC, BANK1, BAX, BBC3, BCL11A, BCL7A, BEND4, BEST4, C11orf21, C12orf75, C19orf67, C20orf144, C3AR1, CABYR, CAPNS2, CCDC34, CCL14, CCL2, CCL7, CCNG1, CCRL2, CD19, CD1C, CD22, CD24, CD34, CD70, CD79A, CD79B, CD80, CDC42EP2, CDC50A, CDKN1A, CDKN1C, CEACAM1, CEP170B, CGB7, CLEC5A, CLEC9A, CLIC3, CLMB, CLNK, CMBL, CNTNAP2, COL24A1, COL27A1, COL6A3, COL7A1, COL9A2, COL9A3, COMTD1, CORO2B, COXFA4L3, CPNE5, CR2, CRACDL, CRYBG2, CTSW, CXADR, CXCR3, DAGLA, DCAF4L1, DCP1B, DDB2, DENND5B, DERL3, DMD, DPF3, DRAM1, DUSP5, DUSP6, DYNLT4, E2F7, EBF1, EBI3, EDA2R, EFNB2, EGR1, EIF4E1B, ELF3, ELOVL6, ENAM, EPS8, ERRFI1, ESPL1, ETV2, F8, FAM111B, FAM177B, FAM222A, FAM9B, FAS, FAT4, FBXO22, FCRL1, FCRL2, FCRLA, FDXR, FHDC1, FILIP1, FOSB, FOSL1, FOXE1, FPR3, FSCN1, GADD45A, GDF15, GJD3, GLS2, GLYATL1, GLYATL1B, GNLY, GUCY1A1, GZMA, H1-1, H2AC11, H2AC12, H2AC13, H2AC15, H2AC17, H2AC21, H2AC4, H2AC7, H2BC11, H2BC13, H2BC14, H2BC17, H2BC3, H2BC9, H3C10, H3C11, H3C12, H3C13, H3C3, H3C6, H4C11, H4C12, H4C13, H4C14, H4C2, HBEGF, HES1, HHAT, HLX, HOPX, HRH1, HRK, HSD3B7, HSPA1A, HSPA1B, HSPB1, HSPG2, HTR3A, HTRA1, IER3, IER5, IER5L, IFI30, IGFBP4, IGLL5, IL12RB2, IL18RAP, IL1A, IL1B, IL2RB, IZUMO4, JCHAIN, JUN, KCNA2, KCNA6, KCNH1, KCNJ15, KCNMB2, KCNN4, KHDRBS2, KIR2DL3, KIR2DL4, KIR2DS4, KLF10, KLF8, KLHL14, KLLN, KLRC1, KLRC2, KLRD1, KLRF1, L3MBTL4, LACC1, LAMA5, LAMC3, LAMP3, LARGE1, LARGE2, LCN10, LCN8, LDB2, LGALSL, LHFPL2, LIF, LIG1, LINGO2, LIX1, LMNA, LOC128125822, LOXHD1, LRP5, LRRC3, LRRC43, LSMEM1, LY6E, LYNX1, MAFB, MAJIN, MAMDC4, MCEMP1, MDM2, MERTK, MEX3B, MFSD2A, MGAT3, MLC1, MRAS, MT1X, MTHFD1L, MYC, MYO1A, MZB1, N4BP3, NCALD, NCAM1, NCEH1, NCR1, NDUFAF6, NDUFAF8, NIBAN2, NIBAN3, NIPAL2, NLRP7, NR4A3, NRARP, NRG4, NRIP3, NUDT8, OLR1, OR2A1, OR52K1, OSBPL10, OSBPL5, PACSIN3, PANK1, PAPPA, PARM1, PAWR, PCDH1, PCDH9, PCNA, PDE6G, PDE7B, PDZD4, PEG10, PHLDA1, PHLDA2, PHLDA3, PHLDB2, PHPT1, PLAUR, PLEKHA4, PLK2, PLK3, PLXNA2, PLXNA4, PLXNB2, PLXNB3, PMAIP1, PNOC, POLH, POU2AF1, PPARG, PPM1D, PPP1R9A, PRCD, PRICKLE1, PRR5L, PRSS2, PSPH, PTCH2, PTGDR, PTGDS, PTGFRN, PTGIR, PTP4A1, RAB3C, RAB7B, RAPGEF5, RASL11B, RASSF6, RGL1, RGS12, RGS16, RHPN2, RND1, RPS19, RPS27L, RTKN, SACK1F, SAMD3, SCIN, SCN11A, SCN3A, SCNN1D, SDC4, SERTAD1, SESN1, SETBP1, SGK1, SGMS2, SH2D1B, SIGLEC6, SLC11A1, SLC41A2, SLC43A3, SLC4A11, SLCO4A1, SLFN13, SMCO4, SMTN, SNAI1, SOCS1, SPATA18, SPATC1, SPHK1, SPINK9, SPRED2, SPRY2, SPTSSB, SSPN, STAP1, SUGCT, SULT1B1, TANC1, TCL1A, TCL1B, TEX46, TGM2, THBD, TIE1, TIGAR, TIMP3, TMEM150B, TMEM253, TMEM52B, TMPRSS7, TNC, TNF, TNFRSF10B, TNFRSF10D, TNFRSF13B, TNFRSF13C, TNFSF4, TNFSF8, TNFSF9, TNR, TPX2, TREM2, TREML1, TRIAP1, TRIB1, TRIM22, TSBP1, TUBA1C, TUBB2A, TUFT1, UGT8, UNC13B, VIPR2, VPREB3, VWCE, WNK2, XKR7, XPC, ZBTB16, ZMAT3, ZNF541, ZNF610, ZNF697, ZNF703, ZNF79, ZNF860, ZNRF3

Column: 411_2026_1237_MOESM1_ESM.xlsx-Dose_Corr_Genes_Donors_1-9-Unnamed_12
Genes (102): ACER2, ADSS1, AEN, AKAP3, APOBEC3H, APOBEC4, ASCC3, ASTL, ASTN2, AXL, BAX, BBC3, CCL2, CCNG1, CCR1, CD1C, CD70, CD79A, CDC50A, CDKN1A, CELA2B, CMBL, COL9A2, DCP1B, DDB2, DRAM1, E2F7, EDA2R, F8, FAS, FBXO22, FCRLB, FDXR, FILIP1, GADD45A, GJD3, GLS2, H2AC11, H2AC16, H2AC4, H2AC7, H2BC11, H2BC3, H2BC9, H3C10, H3C12, H4C11, H4C12, H4C2, HHAT, HTR7, IER5, IL1B, KCNMB2, KL, KLLN, LIG1, LOC128125822, MAMDC4, MDM2, MGAT3, MYC, NDUFAF6, NRG4, OR52N4, OSBPL10, PACSIN3, PANK1, PAPPA, PCDHGC3, PCNA, PHLDA1, PHLDA3, PHPT1, PLXNA2, POLH, PPM1D, PTCH2, PTP4A1, PTRH1, RAB7B, RND1, RPS19, RPS27L, SCNN1D, SESN1, SOCS1, SPATA18, TIGAR, TMPRSS7, TNFRSF10B, TNFRSF10D, TNFSF4, TNFSF8, TNFSF9, TRIAP1, TRIM22, TUBA1C, XPC, ZMAT3, ZNF593, ZNF79

Column: 411_2026_1237_MOESM1_ESM.xlsx-Dose_Corr_Genes_Donors_1-9-Unnamed_17
Genes (89): ACER2, AEN, APOBEC3H, APOBEC4, ASCC3, ASTN2, AXL, BAX, BBC3, CCL2, CCNG1, CD1C, CD70, CD79A, CDC50A, CDKN1A, CMBL, COL9A2, DCP1B, DDB2, DRAM1, E2F7, EDA2R, F8, FAS, FBXO22, FDXR, FILIP1, GADD45A, GJD3, GLS2, H2AC11, H2AC4, H2AC7, H2BC11, H2BC3, H2BC9, H3C10, H3C12, H4C11, H4C12, H4C2, HHAT, IER5, IL1B, KCNMB2, KLLN, LIG1, LOC128125822, MAMDC4, MDM2, MGAT3, MYC, NDUFAF6, NRG4, OSBPL10, PACSIN3, PANK1, PAPPA, PCNA, PHLDA1, PHLDA3, PHPT1, PLXNA2, POLH, PPM1D, PTCH2, PTP4A1, RAB7B, RND1, RPS19, RPS27L, SCNN1D, SESN1, SOCS1, SPATA18, TIGAR, TMPRSS7, TNFRSF10B, TNFRSF10D, TNFSF4, TNFSF8, TNFSF9, TRIAP1, TRIM22, TUBA1C, XPC, ZMAT3, ZNF79

Column: 411_2026_1237_MOESM1_ESM.xlsx-Dose_Corr_Genes_Donors_1-12-Unnamed_5
Genes (282): ABCB4, ACER2, ACHE, ACSM1, AEN, AFF3, AGRN, ALDH1L2, ANKRD24, APBB2, APBB3, APOBEC3H, APOBEC4, APOF, ARC, ARHGEF37, ASCC3, ASCL5, ASTN2, ATF3, AXL, B3GNT7, BAALC, BANK1, BAX, BBC3, BCL11A, BCL7A, BEND4, C20orf144, CCL14, CCNG1, CCRL2, CD1C, CD22, CD24, CD34, CD70, CD79A, CD79B, CD80, CDC50A, CDKN1A, CEACAM1, CGB7, CLEC5A, CLEC9A, CLIC3, CLMB, CMBL, CNTNAP2, COL27A1, COL6A3, COL7A1, COL9A3, CORO2B, CPNE5, CR2, CXADR, CXCR3, DCP1B, DDB2, DENND5B, DERL3, DMD, DNAI3, DPF3, DQX1, DRAM1, DUSP6, DYNLT4, E2F7, EBF1, EDA2R, EIF4E1B, ELF3, ELOVL6, ENAM, F8, FAM111B, FAM177B, FAM9B, FAS, FAT4, FBXO22, FCRL1, FCRL2, FCRLA, FDXR, FHDC1, FILIP1, FOSL1, GADD45A, GDF15, GJD3, GLS2, GLYATL1, GLYATL1B, GUCY1A1, H2AC11, H2AC12, H2AC13, H2AC15, H2AC17, H2AC4, H2AC7, H2BC11, H2BC13, H2BC14, H2BC17, H2BC3, H2BC9, H3C10, H3C12, H3C3, H3C6, H4C12, H4C14, HES1, HHAT, HRH1, HRK, HSPG2, HTR3A, HTRA1, IER5, IER5L, IGFBP4, IL12RB2, IL2RB, IZUMO4, JCHAIN, JUN, KCNA2, KCNH1, KCNH7, KCNJ15, KCNMB2, KIR2DL4, KIR2DS4, KLF8, KLHL14, KLLN, L3MBTL4, LACC1, LAMC3, LARGE1, LARGE2, LCN10, LDB2, LHFPL2, LIF, LIG1, LINGO2, LIX1, LMNA, LOC128125822, LOXHD1, MAMDC4, MDM2, MGAT3, MT1X, MTHFD1L, MYC, MYO1A, MZB1, N4BP3, NCAM1, NDUFAF6, NDUFAF8, NIBAN3, NIPAL2, NRARP, NRG4, NUDT8, OR52K1, OR52N4, OSBPL10, PACSIN3, PANK1, PAPPA, PAWR, PCDH1, PCDH9, PCNA, PDE7B, PDZD4, PEG10, PHLDA3, PHLDB2, PHPT1, PLK2, PLK3, PLXNA2, PLXNA4, PLXNB2, PLXNB3, PMAIP1, POLH, POU2AF1, PPM1D, PPP1R9A, PRICKLE1, PROSER2, PRSS2, PTCH2, PTGFRN, PTGIR, PTP4A1, RAPGEF5, RASL11B, RASSF6, RGL1, RGS12, RGS16, RHPN2, RND1, RPS19, RPS27L, RTKN, SACK1F, SCIN, SCN11A, SCN3A, SCNN1D, SDC4, SERTAD1, SESN1, SETBP1, SGMS2, SH2D1B, SIGLEC6, SLC11A1, SLC43A3, SLC4A11, SLCO4A1, SMCO4, SMTN, SPATA18, SPDYE4, SPINK9, SSPN, STAP1, SUSD2, TANC1, TCL1A, TCL1B, TGM2, TIE1, TIGAR, TIMP3, TMEM52B, TMPRSS7, TNC, TNF, TNFRSF10B, TNFRSF10D, TNFRSF13C, TNFSF4, TNFSF8, TNFSF9, TNR, TREM2, TREML1, TRIAP1, TRIB1, TRIM22, TSBP1, TUBB2A, VIPR2, VPREB3, VWCE, WNK2, XPC, ZBTB16, ZMAT3, ZNF541, ZNF703, ZNF79, ZNF853, ZNF860, ZNRF3

Column: 411_2026_1237_MOESM1_ESM.xlsx-Dose_Corr_Genes_Donors_1-12-Unnamed_12
Genes (52): ACER2, AEN, APOBEC3H, ASCC3, ASTN2, BAX, BBC3, CCNG1, CD70, CDC50A, DCP1B, DDB2, DRAM1, EDA2R, FAS, FBXO22, FCRLB, FDXR, FILIP1, GADD45A, H4C11, HBEGF, IER5, LIG1, MDM2, MYC, NDUFAF6, NRG4, OR52N4, PANK1, PAPPA, PCNA, PHLDA3, PHPT1, POLH, PPM1D, PTCH2, RPS19, RPS27L, SESN1, SPATA18, TIGAR, TNFRSF10B, TNFRSF10D, TNFSF4, TNFSF8, TRIAP1, TRIM22, XPC, ZMAT3, ZNF593, ZNF79

Column: 411_2026_1237_MOESM1_ESM.xlsx-Dose_Corr_Genes_Donors_1-12-Unnamed_17
Genes (48): ACER2, AEN, APOBEC3H, ASCC3, ASTN2, BAX, BBC3, CCNG1, CD70, CDC50A, DCP1B, DDB2, DRAM1, EDA2R, FAS, FBXO22, FDXR, FILIP1, GADD45A, IER5, LIG1, MDM2, MYC, NDUFAF6, NRG4, OR52N4, PANK1, PAPPA, PCNA, PHLDA3, PHPT1, POLH, PPM1D, PTCH2, RPS19, RPS27L, SESN1, SPATA18, TIGAR, TNFRSF10B, TNFRSF10D, TNFSF4, TNFSF8, TRIAP1, TRIM22, XPC, ZMAT3, ZNF79
